Gene lists read by software from the paper's tables and supplementary files (Rummagene). Names were converted to human gene symbols, whatever the organism studied; row order is not kept.

Genes (9): DMC1 PRDM9 RAD51 RAD51C SPO11 SYCP1 SYCP3 TEX11 XRCC3
Column: vetsci-12-00669.nxml-Table_6-Protein

Genes (9): CPLX1 GCLM HFM1 MLH3 PRDM9 RAD51C REC114 RNF212 RNF212B
Column: vetsci-12-00669.nxml-Table_7-Gene

Paper: PMC12300302
